Source: Rummagene, which extracts columns of genes from supplementary tables. Genes are given as human symbols even where the study used another organism, and not in the table's order.

Genes (5): GLUL, GYG1, IL1R2, IL1RAP, PTK2B
Column: vetsci-11-00299.nxml-Table_1-Gene_Name

Genes (24): ABHD14B, ALDH16A1, APPL1, ATG3, CORO1A, EEF1G, ESCO1, FERMT3, GNB2, HNRNPDL, IL1RN, KCTD12, MTPN, NUTF2, PCBP4, RAN, RHOA, SEPTIN7, STK24, TRIM9, TWF2, UBA1, UBE2L6, VAT1
Column: vetsci-11-00299.nxml-Table_3-Gene_Name

Paper: PMC11281635
